Paper: PMC4593186
Gene lists read by software from the paper's tables and supplementary files (Rummagene). Names were converted to human gene symbols, whatever the organism studied; row order is not kept.

Column: srep14841-s3.xls-Dataset2-Unnamed_1
Caption: Supplementary Dataset 2
Genes (348): ABCC3, ABHD5, ACKR1, ACTG1, ACTG2, ACVR1, ACVR1C, ADA2, ADAMTS1, ADGRG2, ADH1A, ADH1B, ADH1C, ADSS1, AKAP1, AKR1C2, AKR1C3, ALDH1A2, ALDH1A3, ALDH6A1, ALDOC, ALOX15, ALPL, AMY2B, ANG, ANKRD20A1, ANKRD30A, ANTXR2, ANXA3, ANXA8, ANXA8L1, AOX1, AQP9, ARHGAP44, ARID5B, ATF3, ATP1B3, AZGP1, AZIN1, BAMBI, BCHE, BCL3, BHLHE40, BNC1, BNIP3, BNIP3L, BTG2, C1QB, C1QC, C2CD4B, C6, CA3, CACHD1, CARNS1, CAST, CCDC3, CCL15, CCL2, CCNG2, CCNL1, CD248, CD302, CD36, CD69, CDKN1B, CEPT1, CES1, CFB, CFH, CGN, CHI3L1, CIDEA, CILP, CLDN1, CLDN15, CLEC3B, CLIC5, CLIC6, CLK2, CNBP, COL3A1, COL6A2, COL8A1, COQ8A, CPA4, CPB1, CRTAP, CRYAB, CSF3R, CSRNP1, CSRP2, CTHRC1, CTXN1, CXADR, CXCL2, CXCL8, D2HGDH, DGAT2, DMRT2, DPYS, DUSP1, EBF1, ECHDC3, EGFL6, EGR1, EIF3M, EIF5, EZR, F3, FAM133B, FAM13A, FCGBP, FGF2, FGR, FHOD3, FLRT3, FNDC1, FOS, FOSB, FRAS1, FZD7, G0S2, GALNT9, GAS1, GCA, GFPT2, GGCT, GHR, GJA1, GLRX, GLYAT, GLYCTK, GNAI1, GPC4, GPD1L, GSDMB, GSTT1, HADH, HAS1, HBA1, HBA2, HBB, HBG1, HINT3, HLA-DRA, HLA-DRB1, HLA-DRB4, HMGB2, HNRNPH3, HP, HSPA1A, HSPA1B, HSPB7, ICAM1, ID2, ID4, IER3, IGF1, IGLL1, IGSF9, IL6, INTU, IQCN, IRF1, IRF8, IRS2, ISL1, ITGAX, ITGB2, ITLN1, ITLN2, JCHAIN, JUN, KANK4, KLF4, KLF5, KLK11, KRT19, KRT8, LAMB1, LAMB3, LBP, LCP1, LDLR, LEP, LILRB3, LPIN1, LYVE1, MAMDC2, MAOB, MAP3K8, MATK, MBD4, MCL1, MCOLN3, MEOX2, MET, MFAP5, MFSD11, MGARP, MMP9, MOCS1, MRAP, MSC, MSLN, MST1, MT1E, MT1F, MT1G, MT1H, MT1M, MT2A, MUC1, MXRA5, MYADM, MYC, MYH11, MYOC, NAALAD2, NBPF8, NDRG4, NET1, NFKBIA, NFKBIZ, NMNAT2, NQO1, NR4A2, NRIP1, OGN, OLFM4, ORMDL3, OSGIN1, P2RX6, PARM1, PCDHB9, PCK2, PCOLCE, PDE3B, PDK4, PEMT, PFKFB3, PHLDB2, PI16, PIM1, PKD1L2, PLA2G7, PLAC9, PLAU, PLCB1, PLOD2, PMAIP1, PMM1, PPP2R1B, PRG4, PRKAR1A, PTGES3, PTGS1, PTGS2, PTMA, RAC2, RAD21, RAI2, RARRES1, RASSF7, RBM14, RBPMS, RDH10, RDH5, RERGL, RETREG1, RHBDL2, RHOB, RHOU, RHPN2, RNASE4, RNF103, RORB, RPL14, RPRM, RTN1, RWDD2A, S100A8, S100A9, SAA1, SAA2, SC5D, SCD, SCNN1A, SELE, SERPINA3, SERTAD1, SFRP1, SGK1, SGPP2, SIK1, SIRT1, SLC24A3, SLC25A25, SLC27A2, SLC29A4, SLC39A8, SLFN11, SLPI, SNCG, SOCS2, SOD2, SPARC, SPP1, SRSF11, STK26, STT3A, SULF1, SVEP1, SYBU, SYT4, TENM4, TFPI2, TGM1, THBS1, THBS4, THY1, TM4SF19, TM7SF2, TMEM100, TMEM119, TNFAIP3, TNFAIP6, TNFSF14, TNMD, TPR, TRA2B, TRIB1, TSC22D1, TUBB2A, TUBB2B, TUT7, TYMP, TYROBP, UCHL1, ULK4, VEGFA, VEGFD, WDR86, WT1, XBP1, ZFP36, ZFP42, ZNF217

Column: srep14841-s3.xls-Dataset2-Unnamed_2
Caption: Supplementary Dataset 2
Genes (57): ABHD5, ADH1A, ADH1B, ADSS1, AKR1C2, AKR1C3, ALDH1A2, ALDH1A3, ALDH6A1, ALDOC, AOX1, ATP1B3, CA3, CD36, CEPT1, CES1, CIDEA, CLK2, DGAT2, DPYS, DUSP1, FGR, GGCT, GLRX, GLYAT, GLYCTK, GPD1L, GSTT1, HADH, LPIN1, MAOB, MET, MOCS1, NMNAT2, NQO1, PCK2, PDE3B, PDK4, PEMT, PFKFB3, PLOD2, PMM1, PTGES3, PTGS1, PTGS2, RDH10, RDH5, SC5D, SCD, SIRT1, SLC24A3, SLC27A2, SLC39A8, SOD2, TM7SF2, TUT7, TYMP
